Paper: PMC5751325
Gene lists read by software from the paper's tables and supplementary files (Rummagene). Names were converted to human gene symbols, whatever the organism studied; row order is not kept.

Column: ijms-18-02724.nxml--Controls
Caption: levels between patients and normal controls (p = 0.888 and p = 0.167 respectively) (**Table 1**)  Neuron specific enolase (NSE) and S100 B serum levels in patients and control group (ng/mL)C1C2C3C4C5C6C7C8C9C10C11C12C13C14C15C16C17C18C19C20C21C22C23C24C25C26
Genes (14): C4A TBL1XR1 C6 NUCLEOLIN BBS9 C3 SUPT20H POLR3H C7 PLAC8 C12orf57 C5 C9 C2
